Paper: PMC2810292
Source: Rummagene, which extracts columns of genes from supplementary tables. Genes are given as human symbols even where the study used another organism, and not in the table's order.

Column: 1471-2156-10-88.nxml--Gene
Caption: was further analysed to follow up significant associations found in the Scottish population (Table **6**)  Associations between SNP alleles and dark versus light hair colour in 210 DanesHPS3DTNBP1ERCC6CYP2C8TYRKITLGDCTGNAS
Genes (8): KITLG, GNAS, ERCC6, DTNBP1, CYP2C8, DCT, HPS3, TYR
